Paper: PMC4751702
Source: Rummagene, which extracts columns of genes from supplementary tables. Genes are given as human symbols even where the study used another organism, and not in the table's order.

Column: 13148_2016_Article_182.nxml--Gene
Caption: QuantiTect Kit (Qiagen). Quantification of cDNA was done using primers from IDT (see Table **6**)  qRT-PCR primersCBX2CENPFCEP55DICER1FOXM1HPRT1INPP5AITGB8MKI67PIK3R1TERTTIMP2
Genes (12): CBX2 CENPF CEP55 DICER1 FOXM1 HPRT1 INPP5A ITGB8 MKI67 PIK3R1 TERT TIMP2

Column: 13148_2016_Article_182.nxml--Gene_1
Caption: QuantiTect Kit (Qiagen). Quantification of cDNA was done using primers from IDT (see Table **6**)  qRT-PCR primersCBX2CENPFCEP55DICER1FOXM1HPRT1INPP5AITGB8MKI67PIK3R1TERTTIMP2
Genes (12): AURKA AURKB CCNB1 CDK1 PLK1 PLK3 PLK4 SMC1A SMC2 SMC3 SMC4 SMC6
